Source: Rummagene, which extracts columns of genes from supplementary tables. Genes are given as human symbols even where the study used another organism, and not in the table's order.

Genes (2288): OXA1L, HDGFL2, NPM1, MTDH, ABHD16A, KPNB1, EEF1D, TXNRD1, MORC3, AP3M1, PPP1R14B, CHMP4B, EIF4G2, RASA1, HK1, CORO1A, SRM, HSDL1, SSR1, HSPBP1, HSPA1L, B3GAT3, RAVER1, BRD1, TLN1, TCOF1, RBM15, NXN, RPL6, ARID1A, CHID1, VDAC1, HEATR1, BLVRA, TPI1, ERP44, NOL9, FDFT1, RPS2, VDAC2, PDCD6IP, QTRT1, PAK2, TAP2, ALYREF, UPP1, EIF4A3, CLIC1, SF3B2, MYOF, TXNRD2, NDUFS1, TMEM160, PGD, FN3KRP, LRRC8C, ZFPL1, DPYSL2, RPL14, NOP9, XPNPEP1, DDAH2, NDUFA13, GPAA1, THOC6, MYL6, EIF6, RABEP2, HDDC2, RPS7, CAPN2, PLAUR, ACAT2, PSMB3, UQCRC1, ITGAM, HMOX2, USP15, MRPL58, ATP6V1B2, IKBKG, SRP68, TRIP12, COL6A1, SMG9, BSG, MAN2B1, MICAL1, UBA1, FLOT2, DDX17, IL1B, GBA1, VCP, GAPDH, HP1BP3, C8orf82, DOK2, RNF31, VPS4A, ATL3, WDR1, ATXN2, GART, VPS16, STXBP3, EEF2, TUBGCP2, VAMP8, BAG3, HIF1AN, SLC16A3, PARP10, TOR1AIP1, SCFD1, RAB3GAP1, UFL1, YWHAZ, DLAT, SUGT1, SIGLEC1, PPP1R8, SORD, LPL, MCM5, PUS1, MYADM, ATP5PO, MSH6, RPL22, SPTAN1, GIT2, PSMB6, PNKP, PYGL, MRPL39, STT3A, PEF1, LYN, SLC3A2, HNRNPUL2, ECPAS, ABRACL, ATG4B, CCDC88A, SPCS2, HHIPL1, ATP6V1C1, FAM120A, SYNCRIP, RPN1, THEM6, STUB1, GSK3B, GGACT, GIGYF2, TPK1, RAB5B, COTL1, EFTUD2, PGAM5, ACO1, NDUFV1, NT5DC2, TOP1, ACSL4, RRP9, PTPN1, USP10, PCCB, UTRN, PLEKHA2, SNX27, MTMR14, EEF1E1, SPTBN1, FXR2, TMX1, DFFA, HLA-B, MDH1, PSMC1, IFI16, RPL27, LTA4H, CRTAP, SSR4, CCAR1, GTF2I, MCCC1, MRPL37, OTUD4, NELFE, PCBP2, C11orf68, CD276, TPP1, RPL5, CFL1, RAF1, SUB1, TPP2, CLCN7, NDUFAF3, APRT, AP2M1, EML4, ARMC6, ARNT, ARHGAP31, IFI35, RFC4, CMTR1, SDSL, NASP, FERMT3, ATP6AP1, LBR, LYPLAL1, NAB2, QKI, ACBD5, WDR81, ARHGAP17, DNM1, SURF4, MTREX, LGALS1, RTN3, A2M, TOM1, GOLPH3, ATXN2L, PSMA3, MT-CYB, UBXN1, PCYOX1, PFKL, FGD3, HNRNPDL, PDS5B, GMPPB, STIM1, SEC22B, NUMA1, RNH1, MYO9B, NME3, PSMD13, GNAI3, AHCYL1, ZYX, SMC3, ARFGEF1, PTBP3, COLGALT1, DDX3Y, IFIT1, MAPKAPK3, RNPEP, SRP72, MRPS14, PEPD, JMJD6, INA, CNOT1, HINT1, PSME2, FHOD1, UBE2S, ANXA5, RPS6KA3, HNRNPUL1, NHERF1, CUL2, SNX30, HSPB1, PCMT1, ASF1A, CTU2, LETM1, NAGA, VARS1, BCAT1, TYK2, RPL13, DDX46, NCAPG, NAPRT, MYG1, RPL4, MVP, PGM2, MAGOHB, ANKHD1, PFN1, HNRNPD, PRPF19, EIF3F, QPCTL, PFAS, LSM4, PPM1B, TNS3, SRPRA, DHX38, LARS1, MRPL16, CCDC22, UCHL3, ELOVL1, MVD, CPSF2, PCNA, PLIN2, FRMD8, NONO, TUBB, PSMD11, SMG5, UBR5, UTP20, EPB41L2, ACTR1A, HCLS1, CORO7, RPS19, WDR37, VPS26B, YKT6, GSTO1, BRIX1, MRPL43, GSN, VAV3, RPRD1B, HSPA4, RBM27, TARBP1, POLR2B, ATXN10, DCPS, C1QBP, SAMD9, DDX54, NEU1, HACL2, NDUFB9, RPL23, GALNT2, COMMD2, AP1M1, SPHK1, POLR2E, COPG2, DUS3L, CLTC, VPS11, RAB5A, CCS, HNRNPH3, PTPN12, P2RX4, SNW1, DDX21, EMC6, ARPC1B, PPP2R2A, ISG20, SERPINB6, CAPG, NACC1, LDHB, PSMD3, TIAL1, CPSF7, DOCK10, NUDT14, HGS, G3BP2, MAP7D1, AP1G1, LACTB2, PLAA, RELA, GLO1, SPRY2, SCYL1, HNRNPL, FNTA, SH3BP1, CTBP1, ARMC8, ARL8B, MACROH2A1, APOBEC3G, PDS5A, CNOT3, FAF1, LAMB4, LGALS8, LRRC47, HNRNPA2B1, IPO7, AP4M1, RPS3, VAT1, HSD17B12, TUBB4B, CAPZA2, MAPRE1, PSMD5, CSTB, EPHX4, ANKFY1, CDC5L, NUBP2, NPC1, SMC1A, TMED9, NDUFA9, RPS3A, HTATIP2, HDGF, PRRC2C, ELAVL1, OSGEP, HSP90B1, VASP, ATG5, SLC75A1, DHODH, SYNJ2, PTGS1, HNRNPA3, RHEB, PAIP1, CD68, CTSL, ENSA, PSMD14, ACBD3, PLEKHO2, EIF3A, XRCC6, SFXN3, COQ2, LONP1, COX6C, SLAIN2, FLAD1, RMND5A, POP1, UBA3, TOMM5, PLCB3, RPL35A, PYCARD, TXNDC12, SF3A3, SEC61B, NISCH, SERPINB1, IDH3A, EIF5, OVCA2, GIT1, CYRIB, TKT, PDCD5, SLC25A10, DUT, RAN, TUBA1C, NUDC, RPL11, HSPE1, BST1, PCCA, GBF1, GBP4, TJAP1, NRDC, APOBR, MIOS, MCM2, SBDS, CKB, ILK, ELP1, TCP1, KLC1, SYK, SLC25A3, GDF15, HMOX1, DRG2, RABL6, PIK3CD, SCO2, MRPS24, ANAPC4, SDHA, FBXO30, API5, SQOR, PRMT1, BAG6, ARHGAP1, PWP2, ALG5, DDX20, COPA, TDO2, SQSTM1, THOP1, SSU72, MMP14, ICOSLG, P4HB, ZC3H4, IRF3, BAK1, SEC13, ALG1, PDIA3, GALT, EARS2, LIMK1, COPS5, RTN4, MYO1F, PSME4, NAMPT, SF3B3, EIF3D, PTBP1, CPNE3, ANPEP, CPSF3, ICAM1, HNRNPF, RPIA, RPS18, CDKN2C, TRA2A, C2CD5, MARS2, IPO9, MTA2, LSM1, NPM3, PFKP, EIF3G, CLEC11A, CDK1, DDX47, MAPK1, STIP1, ARFIP2, ITCH, CAPN1, ACP1, SIPA1, IGFBP3, PSMA1, GAA, COPG1, KHDRBS1, NIPSNAP3A, MYO1E, NARS1, SNTB1, DARS1, EWSR1, UFD1, LRCH4, PSMB10, IARS2, SKP1, POLR2H, VPS4B, PCBD1, SEMA7A, PPP1R18, SLC25A13, RPL21, PSMA6, GRWD1, FLII, UFC1, WASHC5, TMEM205, FXR1, SNAP23, SAFB2, NSUN2, ARHGAP9, MSN, HNRNPM, HNRNPR, PIP4K2C, POLD1, IVNS1ABP, RUVBL1, SNRNP70, FAT4, GLS, LUC7L2, CRKL, MRPL38, NMT1, FABP4, ADRM1, AZU1, RTCB, GDI2, UPF1, USP5, AKR7A2, H4C1, PSPH, DLST, VPS25, CTDP1, PPFIA1, NUDT3, IDE, UBE2Z, TRAPPC11, PAPSS1, CC2D1B, MGST3, CBS, ELMO2, RAB8B, OTUB1, MAN2A1, PTPN7, PSMC6, VPS33A, MACF1, SCAMP3, EIF3L, SLC27A2, PARK7, BRD4, CELF1, RBBP4, CHORDC1, PGRMC2, PAFAH1B3, BARHL1, TMEM63B, MAP1S, GTPBP4, LRPPRC, HSPA5, DNAJB1, KYNU, TACC1, ARHGEF1, AGPS, LDHA, PAICS, SRSF11, SLC25A1, RPS4X, RLF, AHNAK, ATG9A, CPT2, EMC2, ANXA4, NNT, NCBP1, AIP, APIP, EIF3J, RPS21, ATP6V1H, RRM2B, OXCT1, RAD23B, PSMB2, CSTF3, RPS6, WDR26, ECI1, TXLNA, NSDHL, NACA, TFB2M, S100A11, TPM4, MCL1, DDX5, STK38L, SH3GLB1, CPSF1, CCDC47, RBM10, IMPA1, AKR1A1, SFPQ, LMNB1, MTSS1, SPNS1, ABHD12, FBXO22, DNAJB11, PDHA1, LCP1, RPN2, ZNRD2, GABPA, UBA7, CHP1, ETFB, ME2, BCAS2, CMPK2, MYH9, DDI2, CORO1B, DDX6, UCHL5, USP11, MTCH1, FSCN1, INTS13, PRDX1, CCDC9, RPS16, RPL15, OSTF1, GALE, EIF4A1, DAD1, RAB5C, PSMD8, LRRC8A, TBC1D15, ZCCHC3, CPSF6, EIF3B, CLPX, TIPE2, HNRNPK, COMMD5, MYD88, UROD, LARP1, PPP1R7, NR3C1, RAE1, EIF3K, TENT5A, ATP5PD, YRDC, KIF2A, NUCB1, SON, ADPGK, LGALS3, IDH3B, DDX3X, PAFAH1B1, DDB1, ABR, TOMM22, MRC2, CSNK2B, DDX39A, TOR2A, OAS1, BOLA2, SAMHD1, GNB2, SOD2, MT-CO2, ARHGEF11, TIMMDC1, GATAD2B, HADHA, CYBC1, PAXX, GAK, NSF, MSTO1, RAB7A, RTRAF, GPS1, EIF2AK2, SH3BGRL3, UTP18, EPHX1, PHB2, CNBP, NUP107, PREP, STOM, ABCF2, UBA6, CAND1, SUMF2, FOSL1, CLASP2, FAH, FMNL1, PLPBP, HYI, PGAM1, ILF2, AMPD3, AGL, WDR77, TRIM56, ANAPC1, TLK2, RASAL3, YPEL5, CPPED1, RPL31, NUP210, ABHD14B, DYNC1H1, ZNHIT2, MRM3, MMP9, GRHPR, AK2, DDX23, MPG, DDX42, ALDH5A1, BRAT1, KIAA2013, DOP1B, EXOC2, SUPV3L1, PTPN11, MTMR9, ASPSCR1, PDLIM1, ANXA11, VPS51, B3GALT6, CDK6, TRIM21, CBL, NUMB, BYSL, ATP2B1, ADAR, TRIM28, HGH1, SPART, ABCF1, RANBP2, APOL2, PUM1, PPCS, SRI, SEC31A, ACSL5, CNOT2, PLOD3, BLOC1S3, CYB5R3, MDH2, STK10, ARF6, PPP6R1, NCKIPSD, GFM1, ISG15, SLC30A7, CAPNS1, PRKAA1, NUDT19, PDIA6, RAP1GDS1, MAP2K3, TGM3, RBM47, UBE4A, PSMC4, WASF2, PDLIM4, PGLS, PNPO, NCLN, NME1, GNAI2, HCFC1, CEP170, NFKB2, GPSM3, DCTN1, FARSB, LPXN, ARAF, EPRS1, SLC25A19, PCK2, LGALS9, NT5C, COPB1, GNA13, FOXK1, HARS2, ACTN4, DNPH1, PCM1, ZW10, PEA15, DOHH, SOD1, QRICH1, GOLGA2, STRN, PIGS, MTCH2, RIC8A, CCT7, HECTD1, CDKN2AIP, CUL3, MRPS9, CARS1, PDLIM2, PNPT1, FARSA, BID, PLEK, UBR4, XPO5, RBP4, SDCBP, QNG1, ATP6V0D1, NFATC2, PIK3R4, TIPRL, RBM12B, SERBP1, SPR, RAD50, GID8, IRS2, PTGES2, AGO2, ACTN1, BZW2, WNK1, GMIP, CYB5A, RCL1, AGPAT1, SPTLC1, HM13, TRRAP, NXF1, DEF6, ARHGAP45, TIMM50, RBM25, GSDMD, ELP3, AK1, STMN1, APMAP, CTSZ, TRNT1, TMEM70, ITGAV, ELAC2, YARS1, GOLT1B, SNX9, NMD3, FAF2, RPL13A, IARS1, EIF2B5, KANK2, MCU, MAT2B, ARSA, NAA10, RPTOR, UNC45A, CD109, PRKAR2A, QPRT, SEC24A, STX7, FUBP3, RPSA, RAD21, ME1, PLRG1, MRPL19, MYBBP1A, KLF16, ALG3, SRSF7, THRAP3, MTX3, LSM8, LAS1L, HSP90AA1, UBE2K, RPL7, CAP1, FBP1, PI4K2A, RPL24, UBE2M, CLP1, RPL36, PTK2B, EIF2S1, UBE2O, PSMC2, MFSD1, TOMM34, ARMC1, DOCK2, TWF1, TRIP6, HGSNAT, MAEA, MRPL13, NUP93, KCNAB2, MX1, PRDX4, UBAP2L, ARHGDIA, GCLC, HNRNPU, MATR3, VPS28, HUWE1, TRAPPC5, USP19, INPP5D, DDX39B, RACK1, SRC, HSP90AB1, DNAAF5, PXMP2, PES1, KEAP1, PPID, SCIN, STT3B, RDH11, PCYT2, PDXP, AP1S2, CS, SCAMP2, NDUFS3, TRMT2A, WAS, RPS5, VCPIP1, BMP2K, CYTH4, TSN, PPP4C, GRN, GBE1, ASNS, CTPS1, SYMPK, ANP32A, SLC1A5, RPS28, PURB, PRKCD, SF3B4, MGAT2, ADO, CLIC4, IGF2R, BRI3BP, PC, BOP1, SCRIB, SRRM2, ITGAL, NAA20, TSSC4, NAP1L1, ZC3HAV1, UBL7, SRSF1, PDCD6, ANXA1, CAPZA1, EHD1, ABHD11, STAT1, IGFBP2, NPLOC4, ALDH18A1, LCP2, DCXR, TIMP1, GOLIM4, SNX6, DHX36, RPS15A, SMARCA2, RPS25, CPT1A, PDLIM7, DR1, NEK9, PTPRE, HK2, IMPDH2, DNAJC11, SSB, KLC4, DSTN, MRPL45, PTPMT1, VPS18, PGP, PSMB9, NECTIN2, EIF2S2, SPATS2L, ZMPSTE24, UBQLN1, IRF7, BCAT2, OGFR, PPIA, FBXO7, TAGLN2, ESD, SMARCE1, MAT2A, ITPR1, TBC1D9B, GRB2, SYNE3, RANGAP1, TALDO1, TSPYL5, CBR1, BAX, PDIA4, ZC3H15, OPLAH, NUDT2, SMC2, NDUFS2, WASHC4, SEC16A, ARPC4, HDLBP, RBM8A, TSPO, WIPF1, RANBP9, FUS, PRDX2, CNP, SMU1, CALR, NIPSNAP1, SHFL, NUP133, TMPO, RTCA, ANKS1A, GLG1, KCTD12, PSMD12, ITSN2, SATB2, SNRPD3, SRSF9, LSM2, HSD17B4, ALDOC, SAMM50, DBNL, HSPH1, CNOT12, LSS, EDC4, IFI30, TPR, HNRNPH1, SNRPD2, FMR1, ROCK2, HLCS, COPB2, HTT, PSMA4, INPPL1, NELFB, LANCL2, EGR2, CDKN1A, POR, CENPV, EXOSC4, UBE2V1, TM9SF2, PHGDH, SMAP2, TFRC, PPP2R1A, PBDC1, TNPO3, TM9SF3, PDHB, ACO2, GALK1, PGRMC1, ARHGEF2, PABPC4, YBX1, PABPN1, DAZAP1, TPST2, HARS1, GTPBP1, NDUFA12, TPD52L2, FABP5, CNIH4, TTLL12, VPS36, RPS10, FH, DNAJA1, NSUN5, CTNND1, ARHGAP30, TYMS, FTH1, HNRNPH2, TRAF6, TIMM44, NIF3L1, TELO2, AGAP3, BRK1, ELOB, PDXDC1, SASH1, GTF2B, PRDX6, PNP, NEMF, CYB5B, NOB1, HADHB, KPNA4, ETF1, PPT1, RSL1D1, DYSF, VPS26A, CCT4, CCT3, SNX17, EVL, EMC1, GPD2, NIPSNAP2, COASY, ACP2, EIF4H, RBM39, CCT2, STAT6, PPOX, KPNA1, CASP1, PSMA5, TRIP10, IRGQ, SUN2, PHB1, CCDC88B, USO1, HEBP2, TGFBI, PMVK, RPL30, PGK1, VTA1, BUB3, LRRFIP1, PIEZO1, RPS13, AP5B1, PITRM1, ACACA, WDR43, NIT1, S100A6, HELZ2, PLD3, TCEA1, FBLL1, PRMT5, TTC9C, PMPCB, ADSL, PPIH, RING1, UQCRQ, ITGB7, MRPL23, IPO8, EML3, CANX, ASPH, PURA, SUPT6H, PIH1D1, RPL12, CSK, ERLEC1, MRPL46, GPX1, TMT1B, TBC1D13, LMNB2, RNF213, RPL7A, IMMT, LYAR, ASL, ZNF326, HDHD5, TRIM25, CLPB, CLPP, PMPCA, UBE2G2, UBQLN4, XRCC5, HPRT1, SP110, OSBPL8, TCF25, WDR18, SRSF10, NECAP2, PDE12, RBM22, SEPHS1, SLC27A3, SH3PXD2B, SLFN5, EBP, MTOR, CNDP2, AARS2, CPNE2, TCERG1, ZFR, RUVBL2, DCTN4, IL4I1, SLC4A7, NCAPD3, TXNL1, TUBA1B, BCLAF1, IFIT3, AGA, CDC73, PIP4K2A, PAK1, ARFIP1, ARHGAP18, MRPS26, DDX41, ASCC1, PCBP1, GSR, ATP5MF, TIMM8A, TBL2, NAPA, PITHD1, IPO11, TGM2, SEC23B, MLST8, WDR36, MFN2, POLDIP3, TKFC, NUP153, PRPF38A, FLNB, UNC93B1, LPP, YARS2, CTSC, GMPPA, MX2, MRPL24, COPE, SYNRG, SEC63, GAPVD1, CORO1C, MRPL17, MGAT1, COX6B1, TBL1XR1, EIF3I, HECTD3, SLC35E1, SF3B1, IRF5, NIBAN2, COPS3, DDX27, FNDC3A, IDH3G, ZNF622, POLR2A, SDHB, PSMF1, SACM1L, TIMM13, OGT, RANBP1, SRRT, WDR3, SAE1, CDK5, PRPF8, TIMM8B, CPNE1, DNAJC13, NRP1, PRDX3, EXOC4, LAP3, NAA15, MTHFD1, LMNA, VPS26C, SCARB2, SCCPDH, CARD19, SNAPIN, HS1BP3, LEMD2, RNF40, DNM1L, CTSB, AASDHPPT, RNF126, ARPC5, BLVRB, CLTA, TLR2, HEATR3, PDXK, NFS1, PACSIN2, CCDC51, KBTBD11, PSMD6, SLC27A4, TBCD, NOP58, USP14, VPS13C, CSTF2, SEL1L, ADAMTS4, ZPR1, AGRN, KERA, CHTF8, OAS3, PREB, LYPLA1, SLIRP, PSMD1, RAB21, SUPT5H, DHRS7, OSBP, SFXN1, OTULIN, PARP1, SYNGAP1, TRAF1, GNB1, PSMC5, PELP1, UAP1L1, YWHAH, POLD2, RRS1, GSS, RELB, PAIP2, CLUH, NDUFA10, ABCD3, ARFGAP3, SH3BGRL, MYO6, RALY, RBM3, GOLGA3, PMM2, NCF4, MROH1, DDOST, PDCD4, LRP10, DDX24, PSME3, IPO4, EIF4G3, HSPA8, UBE4B, DENND4B, PSMC3, ATP6V1E1, HSPA14, TTC38, AGTRAP, ATP6V1A, SAR1A, GADD45GIP1, NAP1L4, DKC1, GSTP1, AARSD1, EEF1B2, HEXB, M6PR, NQO1, DUSP23, ABCD1, PBXIP1, ACAA2, AMPD2, PRPF4, U2AF2, MRPL3, FAM91A1, TNPO1, DDRGK1, PRRC2A, NES, TPT1, CHD4, HADH, ADPRS, WDR91, TMEM259, PNN, SLC25A5, CAD, U2SURP, TRIP11, PPP2R5C, PYCR3, PPP2R5E, PEX13, ILKAP, RAB18, CA2, PKN1, SLC25A20, RABGGTA, ATP6V0A1, UMPS, PLP2, PFDN6, DPP3, G3BP1, MRI1, RRP12, CTNNBL1, PUF60, PITPNA, MIF, RIMOC1, SLAMF8, FDPS, BIRC6, PSMB8, SEC23IP, TMEM33, NOC2L, CSTF1, PTPN6, MRE11, PYGB, TBL3, ARCN1, PPFIBP1, TYMP, G6PD, DPM1, PSMA2, NGEF, VIM, MOV10, MRPS30, HACD3, MLEC, DUSP3, LASP1, TSG101, PLSCR1, NAE1, TBCE, EML2, NAXD, SMAP1, USP24, PIN1, NAGK, ACADM, CYC1, ATP5F1B, MCM4, CARS2, PUM3, CTSG, ADK, RPL9, PSMD2, EPN1, CES1, OPA1, CSNK2A2, IRAK2, PSME3IP1, CCT5, PRPF39, GNS, ADAM17, ACAA1, PPP4R1, XPO7, CNPY2, UGDH, USP47, WDFY1, DERL1, ENO1, RAB14, DIS3, DBN1, RBPJ, SNU13, HLA-C, ACTR2, RDH10, UBA2, TTN, TRIP13, YWHAQ, THOC2, TIMCC, LZTR1, LARP4B, PLEC, MCM6, NUDCD2, PRKAR1A, APEH, STOML2, DOCK8, PABPC1, LEMD3, DIAPH1, PEX16, USP7, ETFA, CXorf38, CTR9, ARF4, STK26, MRPL4, NUCLEOLIN, SPN, DENND3, CDK5RAP3, STX12, MRPS34, EIF2B4, GPX4, PBRM1, RPL8, GANAB, PPIB, SKIC2, AHSA1, CCDC124, MRPL18, SH3KBP1, DARS2, ERLIN2, BPNT1, CSDE1, MTM1, ATP5F1A, ENG, MFF, ACSL1, HYOU1, APPL1, RPS12, SEC61A1, ACTG1, RPS9, PSMD4, PPA2, LAMP1, PECAM1, FKBP4, TMEM43, TAP1, ZZEF1, CHMP4A, PML, TXNDC5, RPL27A, SNRPB2, AFG3L2, FEN1, HERC4, TSR1, DLGAP4, MARK2, EHBP1L1, BKGD, ARPC3, ATP1A1, LSM3, NAT10, EXOSC10, HSPD1, LIMD1, MESD, FN1, SMARCA4, COMT, ESYT1, NUDCD1, ELMO1, MRPS2, RPAP1, RBM42, CAMK1, DHX15, AIMP1, ALDOA, ITGA5, H6PD, CLNS1A, XIRP1, PATL1, S100A4, MRPL2, LPCAT1, GLMN, RAB6A, KTN1, MAPKAPK2, CALU, REL, HLA-F, LYPLA2, GCLM, NOL6, COPS4, KPNA2, BAZ1B, ALDH1L2, TRIM65, OAS2, SEC24B, RHOC, CHERP, GNL1, SEC62, PTPN23, DOCK5, DPP7, IFI44L, ARRB1, CHI3L1, TECR, APEX1, PKM, MPST, SND1, RAB13, PLOD1, RAB31, TK1, ATIC, CHCHD3, AHCY, NOP16, EIF4G1, ANXA7, ALCAM, OLA1, ECM1, CBFB, SSRP1, AAK1, RPS20, AIMP2, ACAT1, MOGS, XRN2, HAT1, TOLLIP, STAT2, MYCBP2, PLIN3, GSK3A, SLC25A11, KHSRP, ADAM10, IRF2BPL, EXOC6, METAP1, UQCRC2, GOT2, U2AF1, GATAD2A, ITGB2, SEC24C, PDCD10, GET3, RAP1A, PRKCSH, MEMO1, TUFM, RNF7, SUMO1, PDCD11, ERP29, PSME1, ACLY, ARL6IP5, MEF2D, RBM12, MYO18A, ECHDC1, TUBB6, RRBP1, ARHGAP27, METTL13, VPS45, ABCF3, MCCC2, SF3A1, ETFDH, TRAPPC3, DLD, GOLGA5, NSFL1C, DDX1, EHD4, RPS11, PEX11B, CSE1L, TP53BP1, CTSD, ALDH2, ASMTL, RPL28, APOO, DCTN2, TARDBP, PPME1, EEF1G, SLC39A14, MRPL53, NUP43, ACAD11, PSPC1, TOMM6, SART1, RAB10, RARS1, YWHAG, RHOG, SIN3A, TGFB1, MAGT1, OCIAD1, COMMD10, MCM7, RPAP3, UGGT1, TMEM41B, NUDT21, GIPC3, ARAP1, AP2A2, GHDC, GRIPAP1, SERPINB8, IBA57, AFG2B, CAT, SMPD4, COL7A1, PTPRC, XRN1, KIFC1, DPM3, ACAD9, CLPTM1, TOP2B, ADSS2, SRPRB, ASS1, C5AR2, THUMPD1, PARP14, EIF3M, SF1, ARPC1A, TAOK3, KIF5B, CAPZB, GSTM3, GORASP2, EXOSC2, RAB3GAP2, ATP6AP2, RUFY1, OASL, DHX30, NCKAP1L, NPEPPS, UQCRH, MCM3, TUBGCP3, FASN, IPO5, NUP205, SMCHD1, SPAG9, ATP5F1C, AARS1, DNM2, CALHM2, CERS2, LMAN2, INTS3, IQGAP1, OSTC, TCIRG1, DOK3, WDFY4, MTUS2, ZNF598, NUP160, ARPC2, THEMIS2, GCA, TBCA, PAFAH1B2, RFTN1, GMPS, ACADS, HOOK3, SIGMAR1, CEMIP2, RPRD1A, TEX10, RPP30, MSH2, PARP9, HLA-A, TNFAIP2, TTC1, RPA3, LPCAT2, FTSJ3, PRP4K, PSMB1, UBQLN2, RNASE2, MIA3, SNX3, TFIP11, IRF2BP2, NANS, HMGCS1, FUBP1, AGAP2, STX4, PPP2R5D, EZR, PTRHD1, CASP3, ITGB5, EEA1, INF2, EXOSC5, STK4, PLXNB2, MMS19, CELF2, KPNA3, DNPEP, MCMBP, FIP1L1, ESYT2, IKBKB, ARFGAP2, PSMB4, OGDH, PEBP1, DCTN3, ARHGAP26, DCAF1, CD44, RPS8, MYO10, RAB35, DHX9, PRPSAP1, UPF2, TNPO2, MARCKSL1, LAMP2, LRRC59, RUNX3, RABGAP1L, SMARCD2, GOT1, POLDIP2, SART3, ATP2A2, VPS35, TM9SF4, PTMA, BAG5, KDM1A, TRPV2, P3H1, PSMB5, NFKB1, PTCD3, GFPT1, MED30, EIF2B2, PTPRJ, GEMIN5, HSPA9, HSF1, NDUFB7, GNA15, NDRG1, RCN1, CYFIP1, ERMP1, IRAG2, STRAP, CCT8, HLA-E, PRDX5, TRA2B, RBM14, ALDH9A1, ACY1, NCOA5, IFIH1, SERPINH1, PPIF, FTL, ACOT9, CIAO2B, GDI1, RO60, SRSF3, HAX1, KDM2A, CHD1L, MSR1, DDX18, ACADVL, USP4, BTK, TBCC, UBE2L6, NADK2, DHX16, ERO1A, DEK, SLC25A24, NUP188, ARHGDIB, EP400, OXSR1, SNRPF, PLCG2, RAPGEF1, ITGB1, STING1, EIF5B, FKBP1A, QTRT2, CHAMP1, USP9X, FLOT1, RIGI, EBNA1BP2, VPS33B, HNRNPC, MYO1G, SHMT2, PRKDC, SARS2, SNX18, COX5A, TIMM29, CD14, NDUFB4, TARS1, NOP2, NUP98, PPM1A, HEXA, AP2A1, CDC20, TRMT1, ATP6V1D, SEC11C, SNX2, RPL18A, LGALS3BP, DNAJC7, MAPK14, POLR1C, FKBP15, ABCE1, YWHAB, TRADD, ATG7, CPOX, ERH, INTS1, MTHFD1L, NCAPD2, ATP13A1, MAP4K4, GALM, ECH1, PPM1F, DGKZ, ACSL3, VCL, NAT1, PPP1CB, CKAP5, NLRX1, VAV1, SHC1, RPS14, PDLIM5, XPO1, UQCRB, STAT3, GTF3C2, TOR4A, AP3B1, TRAP1, LUC7L3, EXOSC6, ETHE1, NIT2, PRPF31, CTSS, RNASEH2C, TAPBP, PSAT1, ATP5PB, STXBP2, RCC2, EFHD2, VPS29, RMDN3, IFIT2, METTL16, ILF3, RCC1, RAB9A, TMEM11, APBB1IP, CCAR2, SUPT16H, WARS1, TXNDC17, YWHAE, PA2G4, HSD17B10, EIF4B, SSBP1, TST, ADCK2, XPOT, PPP1CA, SSH3, FRYL, ACTR3, MYO1C, IDH2, ZNF428, ALAD, RPL19, TWF2, ADGRE2, EIF3E, PRRC1, PTDSS1, TPM3, AP3D1, SNRNP200, NUP155, MMP1, CCT6A, DNMT1, ARHGAP4, ERAP1, SH3GLB2, CRK, SLTM, CRTC2, SEC11A, PRPF6, TMEM50A, NUDT16, RIOX1, ANXA6, CAB39, ACOX1, TARS2, NUB1, PPAT, BIN2, ALDH16A1, KARS1, RPL3, GTF3C1, RPL18, DTYMK, MED23, DNAJA3, GCN1, BAZ1A, SLC25A22, STAU1, BTAF1, EBI3, NCDN, CNOT9
Column: 41419_2024_7267_MOESM5_ESM.xlsx-Feuil1-T_Gene_names

Genes (10): G3BP1, PPP1R18, CD14, MTREX, RPL15, TLR2, MRPL17, STX4, COL6A1, TWF1
Column: 41419_2024_7267_MOESM6_ESM.xlsx-Overexpress_siFurin-Gene_names

Genes (34): ACAA2, CELF1, GBA1, ALG5, TM9SF3, NCBP1, COPB2, SNX6, NNT, LGALS8, ACOT9, PYGL, COMMD2, HNRNPL, COASY, TIMM44, PSMB4, PFN1, ATP5F1C, RTN3, CTSS, OSTF1, RAB35, AGRN, DNM1L, PSMB2, NSUN5, GFPT1, SNRPD2, SLC25A22, TNPO1, APMAP, RAB5C, MORC3
Column: 41419_2024_7267_MOESM6_ESM.xlsx-Overexpress_siFurin_siPC13-Gene_names

Genes (24): SH3BP1, HACD3, MSTO1, RPS28, CERS2, POLDIP2, UBR5, SRPRB, PTPMT1, SMARCA4, DHX16, TIMM50, HSPBP1, AP3M1, CPSF6, EIF3G, TRIM28, SH3BGRL3, NCF4, SSU72, BIRC6, CYB5B, USP10, COPG1
Column: 41419_2024_7267_MOESM6_ESM.xlsx-Overexpress_siCtrl-Gene_names

Genes (55): AGPAT1, PAXX, AP3M1, QTRT1, HDGF, EIF3G, LARP1, INTS1, TIMM50, CPSF6, SSR1, HACD3, TCF25, SART1, TRIM28, METAP1, CERS2, INPP5D, BIRC6, TRMT2A, SH3BGRL3, PTPMT1, CPPED1, NCF4, HSF1, USP10, UBR5, BYSL, STRN, UBQLN2, COPG1, APIP, SRPRB, SMARCA4, SMARCE1, IPO4, POLDIP2, MAPRE1, GTF3C1, RPS28, PSME3, SH3BP1, CYB5B, ALAD, NUDT3, C1QBP, DOHH, RIMOC1, QNG1, DHX16, SSU72, HSPBP1, MSTO1, NDUFA13, TKFC
Column: 41419_2024_7267_MOESM6_ESM.xlsx-Overexpress_THP1-Gene_names

Genes (17): MGAT2, IMPA1, RPL22, ZFPL1, GADD45GIP1, ATG9A, RDH10, KTN1, SYNRG, IL1B, MIOS, GCLM, MVD, RBPJ, SEMA7A, MGST3, NDUFA12
Column: 41419_2024_7267_MOESM7_ESM.xlsx-siFurin-Gene_names

Genes (39): BRD4, OAS1, PTCD3, ARNT, FLOT2, MYD88, MYCBP2, FIP1L1, YKT6, RLF, CASP3, CC2D1B, CLPX, IPO11, DDX24, POLD2, SAR1A, DLAT, FBXO22, STX7, PIK3R4, PPA2, STRAP, DOCK5, MX2, PAK1, ARPC1A, TUBGCP2, IFIT2, MAPKAPK3, STAT2, TTC38, SMC2, MSH2, RMDN3, TFIP11, ARFIP1, PDCD4, TTC9C
Column: 41419_2024_7267_MOESM7_ESM.xlsx-siPC13-Gene_names

Genes (30): DDI2, RHEB, SLC39A14, BRD1, IRS2, ZNHIT2, NISCH, PPFIA1, UTP20, CHMP4B, TRRAP, HARS2, IRF2BP2, MED23, NOP9, ACSL3, GPAA1, UTRN, RMND5A, HHIPL1, FOSL1, BAZ1A, RAB5B, MROH1, TMT1B, FAT4, MRE11, PPP2R5E, NIPSNAP3A, NAT1
Column: 41419_2024_7267_MOESM7_ESM.xlsx-sictrl-Gene_names

Genes (30): SRSF11, MSH6, DCTN3, NECAP2, ADAMTS4, BARHL1, EXOSC5, MAEA, ARFIP2, NFATC2, ANAPC1, TK1, CTU2, EHBP1L1, ABHD11, USP47, KANK2, ARID1A, RPRD1A, TBL1XR1, C2CD5, SCCPDH, QRICH1, MTM1, RPL28, TRNT1, ARMC6, FRMD8, GIPC3, CCS
Column: 41419_2024_7267_MOESM7_ESM.xlsx-THP1-Gene_names

Genes (430): HNRNPU, MYH9, SCFD1, CYC1, AHNAK, VAPA, ANPEP, VDAC2, UQCRC1, DSC1, RPL27A, MVP, CDH13, LGALS1, ACO1, VIM, NCEH1, PLEK, TGM2, APMAP, GALM, EML4, UGP2, LMNB1, ATP6V1C1, CYBA, PSMB1, GSN, IDH2, PLD3, BASP1, LGALS3, SNX1, ATP1A1, CSTB, ERP44, KYNU, VPS35, NDUFS3, APOM, OGDH, PDIA6, RPS5, TPM4, VCL, ATP6V1G1, SEC11A, ALDH1A1, PSMA1, GBP5, P4HB, RAB6A, SLC3A2, DAD1, C1QBP, COL1A1, ATP6V1H, RPL17, PLEC, EVI2B, ATP6V1A, GNB1, MYOF, TUBB4B, MX1, CAP1, LAMP1, RPL6, STXBP2, ATP6V1B2, LMNA, CASP14, CD74, GANAB, LDHA, SQOR, PTGES3, HLA-DRB3, NAMPT, CD44, SLC25A3, SAMHD1, FABP5, GSTO1, TCP1, CYB5R3, GCLC, S100A8, HK1, CLTC, HLA-A, C8B, FMOD, HK2, CS, MDH2, CKB, ATP5F1A, TSPO, TUFM, HSP90AB1, ACTG1, RNPEP, LAP3, VAT1, RAB7A, PEBP1, GOT2, TCIRG1, NCF2, PGK1, H1-0, CNTN1, YWHAG, ATP5PB, POSTN, HNRNPC, PRDX6, LSP1, ATP6V1D, HNRNPA2B1, TUBA1B, YWHAZ, CKAP4, SEC23B, CAPZB, PPP1CA, IQGAP1, AHCY, YWHAE, IGF2R, DLST, ENO1, PHB1, GAPDH, CORO1B, EIF4B, BCAP31, EEF2, WDR1, GDI2, SLC25A5, ANP32A, DLD, TXNRD1, PPP2R1A, VPS26A, RPL18, CAT, MDH1, RPL4, PTMA, PSMB10, HSPA5, AKR1B1, FBP1, RPS18, GBP1, NPEPPS, VASP, F10, MAPK1, PHGDH, STIP1, PSMD11, ATP6V0A1, CALML5, ALDOA, RPL7, PFN1, RPS25, RDX, GRB2, YWHAQ, SLC25A6, ACTN1, CCT8, ETFB, IQGAP2, VCP, NARS1, TPM3, MACROH2A1, IL1RAP, HLA-C, H1-2, TYMP, FH, ACADM, CTSS, SOD2, ESYT1, RAC2, LACTB, IDO1, ANXA5, CD9, CYRIB, IGFBP2, VDAC1, CTSD, MRC2, TXN, ALDH2, APOL2, XRCC5, HSPD1, STAT1, PTPRC, TMT1A, PSMA5, CTSB, LCP1, ACTR3, RNH1, ARL6IP5, ATP5F1B, ACO2, CANX, HADHA, HNRNPK, HSD17B4, IDH1, PPIB, EEF1D, CDC42, CCT3, RPL8, RPS13, FERMT3, PEPD, MYL6, WASF2, MAP4, CORO1C, COTL1, ERP29, PSME2, GOLM1, HSP90B1, TALDO1, ACTN4, YWHAB, NNT, CNDP2, RPS15A, KCTD12, AKR1A1, RACK1, CAPG, HM13, PRKCSH, NACA, RPS9, NAGK, ARHGDIB, DECR1, FLNA, COL1A2, PTPRE, SERPINB1, SERPINB6, GSTP1, COX4I1, GPI, RPN2, RPS3, ACSL1, ATP6V1E1, OGN, RPS6, EPHX1, KPRP, RPS14, RPS2, NUCB1, HLA-DRB1, TAGLN2, EEF1G, CA2, PHB2, ARHGDIA, CCT2, PDCD6IP, ARPC1B, TUBA4A, HVCN1, PRDX1, S100A11, HSP90AA1, CALR, ALDOC, CYBB, CFL1, EIF2S2, LDHB, ACLY, PKM, H3-7, ARPC2, TMPO, EFEMP1, RPL30, ARPC3, RPS11, MT-CO2, RPL12, CAPN1, TKT, ERAP1, DSG1, MSN, CAPZA1, RPL19, TPI1, AIFM1, ARPC4, COL6A1, TGFBI, EHD4, RRBP1, THBS1, LTA4H, RPS8, ALDH9A1, SEC22B, HSPB1, MMP9, TMED10, PTPN6, ARPC5, SND1, H1-5, CAPNS1, TAP2, SEC61B, COMP, MTHFD1, LCAT, APOB, PARK7, LASP1, TFRC, FN1, ARF4, UQCRC2, ANXA11, YBX1, FUCA1, H4C1, PRDX3, CHMP4B, S100A9, RPL13, RAB10, BLVRB, USO1, ACADVL, RPLP2, HADHB, ACAA2, DPYSL2, PGAM1, RPN1, GPX1, IMMT, RBP4, DCD, GSR, PRDX2, THBS4, RTN4, RHOG, TBXAS1, HLA-DRA, ITGB2, HABP2, ERO1A, TWF2, CORO1A, HK3, ACTR2, CLIC1, SFXN3, ANXA4, HLA-B, HSPA9, DHX9, ASAH1, RCN3, RPS16, G6PD, KPNB1, RPL11, NPM1, SFPQ, PCK2, ANXA1, SPARC, PCBP1, DYNC1H1, WARS1, LRRCC1, ZYX, RPL23, PSAP, UBA1, PSMA4, PDIA4, TLN1, PGD, NSF, SCARB2, CBR1, NAPA, NUCLEOLIN, TAPBP, PSME1, PDIA3, CYP27A1, RPSA, HSPA8, PPIA, CALU, GSTK1, TAP1, ACTB, ICAM1, ATP5PO, RPL28
Column: 41419_2024_7267_MOESM8_ESM.xlsx-Feuil1-T_Gene_names

Paper: PMC11618602 (part 2 of 3)
